Gene lists read by software from the paper's tables and supplementary files (Rummagene). Names were converted to human gene symbols, whatever the organism studied; row order is not kept.

Genes (6): PC, CS, PHGDH, ME1, SLC2A1, PKM
Column: mmc1.pdf-0-GPT2

Paper: PMC12167773
